Paper: PMC12289466
Source: Rummagene, which extracts columns of genes from supplementary tables. Genes are given as human symbols even where the study used another organism, and not in the table's order.

Column: jmb-35-e2501052.nxml-Table_1-Gene
Genes (7): CCL2 GAPDH GSDMD HMOX1 IL6 NLRP3 NQO1
